Paper: PMC7199972
Source: Rummagene, which extracts columns of genes from supplementary tables. Genes are given as human symbols even where the study used another organism, and not in the table's order.

Column: pone.0231163.s008.docx-0-Genes
Caption: Genbank accession numbers for the POMC sequences of the individual taxa are given in **S1 Table**  Accession numbers of genes used in this paper.(DOCX)  Click here for additional data file
Genes (5): MC3R PCSK1 PCSK2 POMC MC4R
